Paper: PMC7910218 (part 2 of 2)
Source: Rummagene, which extracts columns of genes from supplementary tables. Genes are given as human symbols even where the study used another organism, and not in the table's order.

Column: 41380_2019_436_MOESM5_ESM.xlsx-Top3b-Unnamed_0
Caption: samples, 2570 in Tcf4 knockdown samples, and 2561 in Top3b knockdown samples (Supplementary Table **S4**)  Supplementary Table S4
Genes (2459): AACS AAK1 AARS1 ABAT ABCA3 ABCB6 ABCB8 ABCD3 ABCE1 ABCF1 ABHD10 ABHD12 ABHD16A ABHD6 ABI1 ABI2 ABLIM2 ABR ACAA2 ACACA ACAD8 ACAD9 ACADL ACADM ACADS ACADSB ACADVL ACAP2 ACAT1 ACAT2 ACBD3 ACBD6 ACIN1 ACLY ACO1 ACO2 ACOT1 ACOT13 ACOT2 ACOT7 ACOT9 ACOX1 ACP1 ACP2 ACSBG1 ACSF2 ACSF3 ACSL1 ACSL4 ACSL6 ACSS2 ACTB ACTBL2 ACTG1 ACTG2 ACTN1 ACTN4 ACTR10 ACTR1A ACTR1B ACTR2 ACTR3 ADAM22 ADAM23 ADAP1 ADD1 ADD2 ADD3 ADH5 ADK ADO ADPRH ADSL ADSS2 AFAP1 AFDN AFG3L2 AGAP1 AGAP2 AGAP3 AGFG1 AGK AGL AGO3 AGPAT1 AGPAT3 AGPAT5 AGPS AHCY AHCYL1 AHCYL2 AHSA1 AIFM1 AIMP1 AIMP2 AIP AK1 AK2 AK3 AK4 AK5 AKAP5 AKR1A1 AKR1B1 AKR1E2 AKR7A2 ALAD ALB ALCAM ALDH18A1 ALDH1B1 ALDH1L1 ALDH1L2 ALDH2 ALDH3A2 ALDH4A1 ALDH5A1 ALDH6A1 ALDH7A1 ALDH9A1 ALDOA ALDOC ALG2 AMPD2 AMPH AMZ2 ANAPC2 ANK2 ANK3 ANKFY1 ANKRD46 ANKS1B ANP32A ANP32B ANP32E ANXA11 ANXA2 ANXA3 ANXA5 ANXA6 ANXA7 AP1B1 AP1G1 AP1M1 AP1S1 AP2A1 AP2A2 AP2B1 AP2M1 AP2S1 AP3B2 AP3D1 AP3M1 AP3M2 AP3S1 AP3S2 APBA1 APBB1 APEX1 API5 APLP2 APMAP APOE APOO APOOL APP APPL1 APRT ARAF ARCN1 ARF4 ARF5 ARF6 ARFGAP1 ARFGAP2 ARFGEF1 ARFGEF3 ARFIP2 ARHGAP1 ARHGAP21 ARHGAP23 ARHGAP26 ARHGAP35 ARHGAP39 ARHGDIA ARHGEF12 ARHGEF7 ARL1 ARL15 ARL2 ARL3 ARL6IP5 ARL8A ARL8B ARMC1 ARMC10 ARMC6 ARMCX3 ARPC1A ARPC2 ARPC3 ARPC4 ARPC5 ARPC5L ARRB1 ARVCF ASAH1 ASNS ASPH ASRGL1 ASS1 ASTN1 ATAD1 ATAT1 ATCAY ATG3 ATG7 ATG9A ATIC ATL1 ATP13A1 ATP1A1 ATP1A2 ATP1A3 ATP1B1 ATP1B2 ATP1B3 ATP2A2 ATP2B1 ATP2B2 ATP2B3 ATP5F1A ATP5F1B ATP5F1C ATP5F1D ATP5F1E ATP5ME ATP5MF ATP5MG ATP5MJ ATP5MK ATP5PB ATP5PO ATP6AP1 ATP6AP2 ATP6V0A1 ATP6V0C ATP6V0D1 ATP6V1A ATP6V1B2 ATP6V1C1 ATP6V1D ATP6V1E1 ATP6V1F ATP6V1G1 ATP6V1H ATP8A1 ATP9A ATRN ATXN10 AUH AVL9 B3GAT3 BAG2 BAG5 BAG6 BAIAP2 BASP1 BAX BCAT1 BCKDHA BCKDHB BCKDK BCL2L1 BCL2L13 BCLAF1 BCR BCS1L BDH1 BDNF BIN1 BLMH BLOC1S2 BLVRA BMPR2 BPHL BPNT1 BRAF BRCC3 BRI3BP BROX BRSK1 BSG BUB3 BZW1 BZW2 C1QBP C1QTNF4 C2CD2L C3 CAB39 CAB39L CACNA2D1 CACNA2D3 CACNB1 CACNB3 CACYBP CAD CADM2 CADM3 CADM4 CADPS CALB1 CALB2 CALM1 CALR CALU CAMK1 CAMK1D CAMK2A CAMK2B CAMK2D CAMK2G CAMK4 CAMKV CAMSAP3 CAND1 CANX CAP1 CAP2 CAPN2 CAPN5 CAPNS1 CAPRIN1 CAPZA1 CAPZA2 CAPZB CARM1 CARS1 CASK CASKIN1 CASP3 CAT CBR1 CBR3 CBR4 CBX3 CC2D1A CCAR1 CCDC22 CCDC47 CCDC6 CCDC88A CCDC92 CCS CCT2 CCT3 CCT4 CCT5 CCT6A CCT7 CCT8 CD200 CD47 CD9 CDC23 CDC37 CDC42 CDC42BPA CDC42BPB CDC50A CDC5L CDH13 CDH2 CDIPT CDK5 CDKN1B CDS2 CELF1 CELF2 CELF4 CELF5 CENPV CEP170 CFAP20 CFL1 CFL2 CHCHD3 CHCHD6 CHD5 CHMP1A CHMP2A CHMP4B CHMP7 CHP1 CIRBP CISD1 CKAP4 CKAP5 CKB CLASP1 CLASP2 CLCN3 CLCN6 CLIC1 CLINT1 CLIP1 CLIP2 CLPB CLPP CLPX CLSTN1 CLTA CLTB CLTC CLVS1 CMAS CMIP CMPK1 CNDP2 CNN3 CNOT1 CNOT7 CNP CNPY2 CNR1 CNRIP1 CNTN1 COA3 COA7 COASY COMMD2 COMMD3 COMT COMTD1 COPA COPB1 COPB2 COPE COPG1 COPG2 COPS2 COPS3 COPS4 COPS5 COPS6 COPS7A COPS8 COPZ1 COQ9 CORO1A CORO1B CORO1C CORO2B COTL1 COX4I1 COX5A COX5B COX6C COXFA4 CPD CPE CPLX1 CPLX2 CPNE1 CPNE2 CPNE4 CPNE5 CPNE7 CPOX CPSF7 CPT1C CRAT CRK CRKL CRMP1 CRNKL1 CROCC CRTAC1 CRYL1 CRYM CRYZ CRYZL1 CS CSDE1 CSE1L CSHL1 CSK CSNK1A1 CSNK1D CSNK2A1 CSNK2A2 CSNK2B CST3 CSTB CSTF2 CTBP1 CTBP2 CTNNA1 CTNNA2 CTNNB1 CTNND1 CTNND2 CTSB CTSD CTTN CTTNBP2 CTTNBP2NL CUL1 CUL2 CUL3 CUL4B CUL5 CXADR CYB5A CYB5B CYB5R1 CYB5R3 CYC1 CYFIP1 CYFIP2 CYP46A1 CYP51A1 CYRIA CYRIB CYTH2 DAB1 DAD1 DAG1 DAP3 DARS1 DBI DBN1 DBNL DBT DCAF7 DCAKD DCLK1 DCLK2 DCTN1 DCTN2 DCTN3 DCTN4 DCTN5 DCUN1D1 DCX DDAH1 DDAH2 DDB1 DDOST DDT DDX1 DDX17 DDX39B DDX3X DDX42 DDX5 DDX6 DECR1 DERL1 DGKB DGKE DGUOK DHCR24 DHCR7 DHODH DHRS1 DHRS13 DHX15 DHX30 DHX9 DIP2B DIP2C DIRAS1 DIRAS2 DLAT DLC1 DLD DLG2 DLG3 DLG4 DLGAP1 DLGAP4 DLST DMAC2L DMTN DMXL2 DNAJA1 DNAJA2 DNAJA3 DNAJB1 DNAJB11 DNAJB6 DNAJC10 DNAJC11 DNAJC13 DNAJC3 DNAJC5 DNAJC6 DNAJC7 DNER DNM1 DNM1L DNM2 DNM3 DNMT3A DNPEP DOCK11 DOCK4 DOCK9 DPM1 DPP10 DPP3 DPP6 DPP7 DPYSL2 DPYSL3 DPYSL4 DPYSL5 DR1 DRG1 DRG2 DSTN DTD1 DTNA DTYMK DUSP3 DYNC1H1 DYNC1I1 DYNC1I2 DYNC1LI1 DYNC1LI2 DYNLL2 DYNLRB1 DYNLT1 ECHS1 ECI1 ECI2 ECSIT EDF1 EDIL3 EEA1 EEF1A1 EEF1A2 EEF1D EEF1E1 EEF1G EEF2 EFHD2 EFR3B EFTUD2 EHD1 EHD3 EHD4 EIF2B2 EIF2B3 EIF2B4 EIF2B5 EIF2S1 EIF2S2 EIF3A EIF3B EIF3C EIF3D EIF3E EIF3F EIF3G EIF3I EIF3K EIF3L EIF4A1 EIF4A2 EIF4B EIF4E EIF4G1 EIF4G2 EIF4G3 EIF4H EIF5 EIF5A EIF5B EIF6 EIPR1 ELAVL1 ELAVL2 ELAVL3 ELAVL4 ELMO2 ELOB ELOC ELP1 ELP2 EMC1 EMC2 EMC4 EMC7 EMC8 EMD EML2 ENDOD1 ENO1 ENO2 ENOPH1 ENTPD6 EPB41L3 EPDR1 EPHA4 EPHB2 EPHX1 EPM2AIP1 EPN1 EPN3 EPRS1 EPS15L1 EPS8 ERC1 ERGIC1 ERH ERI3 ERLEC1 ERLIN2 ERMP1 ERP29 ERP44 ESD ETF1 ETFA ETFB ETFDH ETNK1 EWSR1 EXOC1 EXOC2 EXOC3 EXOC4 EXOC5 EXOC6B EXOC7 EXOC8 EXOG EXOSC4 EXOSC7 EXTL2 EZR FAABTP FAAH FABP3 FABP5 FABP7 FADS1 FADS2 FAF1 FAF2 FAHD1 FAM120C FAM162A FAM169A FAM171A2 FAM171B FAM177A1 FAM3C FARP1 FARSA FARSB FASN FASTKD4 FAU FBH1 FBL FBLL1 FBXL16 FBXO2 FBXO41 FDPS FDXR FECH FH FHL1 FIS1 FKBP1A FKBP2 FKBP3 FKBP4 FKBP8 FLII FLOT1 FLOT2 FMR1 FRMD4B FSCN1 FSD1 FSD1L FUBP1 FUNDC2 FUS FUT8 FXYD6 FXYD7 FYN G3BP2 GAA GABARAPL2 GABBR1 GABBR2 GABRA1 GABRA2 GABRA5 GABRB3 GABRG2 GAD1 GAK GALNT2 GAN GANAB GAP43 GAPDH GAPVD1 GAR1 GART GAS7 GATD1 GBA1 GBA2 GCDH GCLC GCLM GCN1 GDA GDAP1 GDAP1L1 GDAP2 GDE1 GDI1 GDI2 GDPD1 GET1 GET3 GET4 GFAP GFM1 GFM2 GFUS GGA1 GGA3 GGCT GGPS1 GGT7 GHITM GIT1 GLA GLB1 GLG1 GLO1 GLOD4 GLRX GLRX3 GLS GLUD1 GLUL GM2A GMDS GMFB GMPS GNA11 GNA13 GNAI1 GNAI2 GNAI3 GNAO1 GNAQ GNAS GNAZ GNB1 GNB2 GNB4 GNB5 GNG2 GNL1 GNPDA1 GNS GOLGA7B GOLM2 GOT1 GOT2 GPAA1 GPD1 GPD1L GPD2 GPHN GPI GPM6A GPM6B GPRIN1 GPS1 GPSM1 GPX4 GRAMD1B GRB2 GRIA1 GRIA2 GRIN1 GRIN2B GRIP1 GRIPAP1 GRK2 GRK6 GRM5 GRPEL1 GRSF1 GSDME GSK3A GSK3B GSR GSTA4 GSTM1 GSTM5 GSTO1 GSTP1 GSTZ1 GTPBP1 GUCY1A1 GUCY1B1 GUK1 H1-0 H1-1 H1-10 H1-2 H1-3 H1-4 H1-5 H4C1 HACD3 HACL2 HADH HADHA HADHB HAGH HAGHL HARS1 HARS2 HAX1 HCFC1 HDAC2 HDAC6 HDGF HDHD2 HDLBP HEATR5B HEBP1 HECTD3 HEXA HEXB HGS HIBADH HIBCH HINT1 HINT2 HINT3 HIP1 HIP1R HK1 HMGB1 HMGCL HMGCS1 HMOX2 HNRNPA0 HNRNPA1 HNRNPA2B1 HNRNPA3 HNRNPAB HNRNPC HNRNPD HNRNPDL HNRNPF HNRNPH1 HNRNPH2 HNRNPH3 HNRNPK HNRNPL HNRNPLL HNRNPM HNRNPR HNRNPUL1 HNRNPUL2 HOMER1 HOOK3 HP1BP3 HPCA HPCAL1 HPCAL4 HPRT1 HS2ST1 HSD17B10 HSD17B11 HSD17B12 HSD17B4 HSD17B7 HSD17B8 HSDL1 HSP90AA1 HSP90AB1 HSP90B1 HSPA12A HSPA13 HSPA2 HSPA4 HSPA4L HSPA5 HSPA8 HSPA9 HSPBP1 HSPD1 HSPE1 HSPH1 HTRA2 HYOU1 IARS1 IARS2 ICA1 IDE IDH1 IDH2 IDH3A IDH3B IDH3G IDI1 IGF2R IGSF3 IK ILF2 ILF3 IMMT IMPA1 IMPDH2 INA INPP1 INPP4A INPP5A IPO4 IPO5 IPO7 IPO9 IQSEC1 IQSEC2 IRF2BPL IRGQ ISCA2 ISLR2 ISOC1 IST1 ISYNA1 ITFG1 ITGB1 ITGB6 ITM2B ITM2C ITPA ITSN1 IVD KALRN KARS1 KATNAL1 KBTBD11 KCNA1 KCNAB2 KCND3 KCNJ3 KCNMA1 KCTD12 KHDRBS1 KHDRBS3 KHSRP KIDINS220 KIF13B KIF1A KIF21A KIF21B KIF2A KIF3A KIF3B KIF5A KIF5B KIF5C KIFAP3 KLC1 KLC2 KPNA3 KPNA4 KPNB1 KRAS KRT1 KRT10 KRT14 KRT2 KRT5 KRT78 KRT79 KTN1 KYAT1 L1CAM L2HGDH LACTB LAMP1 LAMP2 LAMTOR1 LAMTOR3 LAMTOR4 LAMTOR5 LANCL1 LANCL2 LAP3 LARP1 LARP4B LARS1 LASP1 LCLAT1 LCMT1 LDHA LDHB LETM1 LGALSL LGI1 LIN7A LIN7B LIN7C LLGL1 LMAN1 LMAN2 LMAN2L LMBRD1 LMNA LMNB1 LMNB2 LNPEP LONP1 LONP2 LRP1 LRPAP1 LRPPRC LRRC47 LRRC57 LRRC59 LRRC8A LSAMP LSM12 LSM2 LSM6 LSS LTA4H LXN LY6H LYPLA1 LYPLA2 LZIC M6PR MACF1 MACROD2 MACROH2A1 MACROH2A2 MADD MAGED1 MAGI2 MAL2 MANF MAOA MAOB MAP1A MAP1B MAP1LC3A MAP1LC3B MAP1S MAP2 MAP2K1 MAP2K6 MAP4 MAP4K4 MAP6 MAPK1 MAPK10 MAPK15 MAPK3 MAPK8 MAPK8IP3 MAPK9 MAPRE1 MAPRE2 MAPRE3 MAPT MARCHF2 MARCHF5 MARCKS MARCKSL1 MARK1 MARK2 MARK3 MAT2A MAT2B MATR3 MBLAC2 MBOAT7 MCCC1 MCCC2 MCTS1 MCU MDH1 MDH2 MDP1 ME1 ME2 MECP2 MECR MEMO1 MESD MEST METAP2 MFF MFGE8 MFN2 MGST3 MIA3 MICOS13 MICU3 MIF MIMS1 MINK1 MINPP1 MLEC MMAB MMS19 MMUT MNMIP1 MOB4 MOCS3 MOGS MON2 MPC1 MPC2 MPDU1 MPP2 MPRIP MPST MRAS MRI1 MRPL1 MRPL10 MRPL11 MRPL12 MRPL15 MRPL21 MRPL28 MRPL37 MRPL38 MRPL39 MRPL4 MRPL45 MRPL46 MRPL49 MRPL58 MRPL9 MRPS17 MRPS21 MRPS22 MRPS23 MRPS26 MRPS27 MRPS28 MRPS30 MRPS31 MRPS9 MSN MT-ATP8 MT-CO1 MT-CO2 MT-CYB MT-ND1 MT-ND4 MT-ND5 MTA1 MTAP MTCH1 MTCH2 MTCL3 MTDH MTFR1L MTHFD1 MTHFD1L MTMR7 MTMR9 MTOR MTPN MTX1 MTX2 MVD MVK MYADM MYBBP1A MYDGF MYEF2 MYG1 MYH10 MYH11 MYH14 MYH9 MYL12B MYL6 MYLK MYO18A MYO5A MYO6 NACA NACAD NADK2 NAE1 NAGK NAMPT NANS NAP1L1 NAP1L4 NAPA NAPB NAPG NARS1 NAT10 NAV1 NAXD NAXE NBEA NCALD NCAM1 NCAM2 NCDN NCEH1 NCK2 NCKAP1 NCLN NCOA5 NCS1 NCSTN NDEL1 NDFIP2 NDRG1 NDRG2 NDRG3 NDRG4 NDUFA10 NDUFA11 NDUFA12 NDUFA13 NDUFA2 NDUFA5 NDUFA6 NDUFA8 NDUFA9 NDUFAF1 NDUFAF7 NDUFB10 NDUFB11 NDUFB3 NDUFB5 NDUFB8 NDUFB9 NDUFC2 NDUFS1 NDUFS2 NDUFS3 NDUFS4 NDUFS5 NDUFS6 NDUFS7 NDUFS8 NDUFV1 NDUFV2 NECAB2 NECAP1 NEDD4 NEDD4L NEFL NEFM NEGR1 NELL2 NF1 NFS1 NFU1 NGEF NHERF1 NIF3L1 NIPSNAP1 NIPSNAP2 NIPSNAP3B NIT1 NIT2 NKIRAS2 NLN NME1 NMRAL1 NMT1 NOLC1 NOMO1 NONO NOP2 NOP56 NOP58 NOVA2 NPC1 NPC1L1 NPC2 NPEPPS NPLOC4 NPM1 NPTN NPTX1 NPTXR NRAS NRBP1 NRBP2 NRDC NRP1 NRXN1 NSDHL NSF NSFL1C NT5C3B NT5DC3 NTRK3 NUCB1 NUCB2 NUCLEOLIN NUDC NUDCD3 NUDT16L1 NUDT2 NUDT21 NUDT3 NUDT5 NUMBL NUP155 NUP210 NUP62 NUP93 NUTF2 OAT OCIAD1 OCIAD2 OGA OGDH OGDHL OGFR OGT OLA1 OLFM1 OPA1 OPA3 OPCML OSBP OSBPL1A OSBPL2 OSBPL6 OSBPL8 OSBPL9 OSTC OSTF1 OTUB1 OTUD6B OXA1L OXCT1 OXR1 OXSR1 P4HB PA2G4 PABPC1 PACS1 PACS2 PACSIN1 PACSIN2 PAFAH1B1 PAFAH1B2 PAFAH1B3 PAICS PAIP1 PAK1 PAK2 PAK3 PALM PALM2AKAP2 PAM PANX1 PARK7 PCBP1 PCBP2 PCBP3 PCCA PCCB PCDH1 PCK2 PCMT1 PCYOX1 PCYOX1L PCYT2 PDAP1 PDCD10 PDCD5 PDCD6 PDCD6IP PDE1A PDE2A PDE4D PDE6D PDHA1 PDHB PDHX PDIA3 PDIA4 PDIA6 PDK1 PDK3 PDPR PDXDC1 PDXK PDXP PEA15 PEBP1 PEF1 PELP1 PEPD PEX14 PEX19 PEX5 PFAS PFDN1 PFDN2 PFDN4 PFDN5 PFKL PFKM PFKP PFN1 PFN2 PGAM1 PGAM5 PGAP1 PGD PGK1 PGLS PGM1 PGM2L1 PGM3 PGP PGRMC1 PGRMC2 PHB1 PHB2 PHGDH PHPT1 PHYHIP PHYHIPL PI4K2A PI4KA PICALM PICK1 PIGS PIK3R1 PIK3R4 PIN1 PIP4K2B PIP4K2C PIP4P1 PIP4P2 PIP5K1C PITHD1 PITPNA PITPNC1 PITPNM1 PITPNM2 PITRM1 PKLR PKM PKN1 PKP4 PLA2G7 PLAA PLBD2 PLCB1 PLCD1 PLCH2 PLCL2 PLD3 PLEKHH3 PLGRKT PLPBP PLPP3 PLPPR1 PLPPR3 PLPPR4 PLS3 PLXNA1 PLXNA4 PLXNB2 PMM1 PMPCA PMPCB PNP PNPLA8 PNPO PNPT1 POLDIP2 POLDIP3 POR PPA1 PPA2 PPFIA2 PPFIA3 PPIA PPIB PPID PPM1A PPM1B PPM1E PPM1F PPM1G PPM1H PPM1L PPME1 PPP1CA PPP1CB PPP1CC PPP1R14C PPP1R21 PPP1R7 PPP1R9A PPP1R9B PPP2R1A PPP2R2A PPP2R5A PPP2R5B PPP2R5C PPP2R5D PPP2R5E PPP3CA PPP3CB PPP3R1 PPP4C PPP5C PPP6C PPP6R1 PPT1 PRAF2 PRDX1 PRDX2 PRDX3 PRDX4 PRDX5 PRDX6 PREB PREP PREPL PRKAA2 PRKACA PRKACB PRKAG2 PRKAR1A PRKAR1B PRKAR2A PRKAR2B PRKCA PRKCE PRKCG PRKCSH PRKG1 PRKRA PRMT1 PRMT5 PRMT8 PRPF6 PRPF8 PRPS1L1 PRPSAP1 PRPSAP2 PRR36 PRRT1 PRRT2 PRUNE1 PRXL2A PRXL2B PSAP PSAT1 PSD PSD3 PSMA1 PSMA2 PSMA3 PSMA4 PSMA6 PSMA7 PSMB1 PSMB2 PSMB3 PSMB4 PSMB5 PSMB6 PSMB7 PSMC1 PSMC2 PSMC3 PSMC4 PSMC5 PSMC6 PSMD1 PSMD11 PSMD12 PSMD13 PSMD14 PSMD2 PSMD3 PSMD4 PSMD5 PSMD6 PSMD7 PSMD8 PSMD9 PSME1 PSME2 PSME3 PSMG1 PSPC1 PSPH PTBP1 PTBP2 PTCD3 PTGES2 PTGES3 PTGR3 PTK2 PTK2B PTMA PTMS PTPA PTPN1 PTPN11 PTPN23 PTPN9 PTPRA PTPRD PTPRE PTPRN PTPRN2 PTPRS PTRH2 PURA PURB PURG PYCR2 PYCR3 PYGB QDPR QTRT2 RAB10 RAB11B RAB11FIP5 RAB12 RAB14 RAB18 RAB1A RAB1B RAB21 RAB23 RAB24 RAB2A RAB2B RAB30 RAB31 RAB33B RAB35 RAB39B RAB3A RAB3B RAB3C RAB3D RAB3IP RAB4A RAB4B RAB5A RAB5B RAB5C RAB6A RAB6B RAB7A RAB8A RAB8B RAB9B RABEP1 RABGAP1 RABGAP1L RABGGTA RABGGTB RABIF RAC1 RAC3 RACK1 RAD23B RALA RALB RALY RAN RANBP1 RANBP3 RANGAP1 RAP1A RAP1B RAP1GAP RAP1GDS1 RAP2A RAP2B RAPGEF2 RAPGEF4 RAPGEF5 RARS1 RASA1 RASA3 RBBP7 RBM14 RBM25 RBM3 RBM39 RBMX RBMXL1 RCC1 RCN1 RCN2 RDH11 RDH12 RDH14 RDX REEP2 REEP5 RER1 REXO2 RGS6 RGS7 RHEB RHOA RHOB RHOT1 RIC8A RIDA RIMS1 RIPOR1 RIT2 RMDN1 RMDN3 RNF14 RNF141 RNF214 RNH1 RNMT RO60 ROCK2 ROGDI RP2 RPH3A RPL10 RPL10A RPL12 RPL13 RPL13A RPL14 RPL17 RPL18 RPL18A RPL19 RPL22 RPL23 RPL23A RPL24 RPL26 RPL27 RPL27A RPL28 RPL3 RPL30 RPL31 RPL34 RPL35 RPL35A RPL36 RPL36A RPL38 RPL4 RPL5 RPL6 RPL7 RPL7A RPL8 RPL9 RPLP0 RPLP1 RPLP2 RPN1 RPN2 RPS10 RPS11 RPS12 RPS13 RPS14 RPS15A RPS16 RPS17 RPS19 RPS2 RPS20 RPS21 RPS23 RPS24 RPS25 RPS26 RPS27 RPS28 RPS3 RPS3A RPS4X RPS5 RPS6 RPS8 RPS9 RPSA RPTOR RRAS2 RRBP1 RSU1 RTCB RTN1 RTN3 RTN4 RUFY2 RUFY3 RUNDC3A RUNDC3B RUVBL1 RUVBL2 RWDD1 SACM1L SAE1 SAFB SAMM50 SAR1A SARM1 SARNP SBDS SBF1 SCAMP1 SCAMP2 SCAMP3 SCAMP5 SCARB2 SCCPDH SCFD1 SCG2 SCN2A SCN2B SCP2 SCPEP1 SCRN1 SDC3 SDHA SDHB SDHC SDR39U1 SEC11A SEC11C SEC13 SEC22B SEC23A SEC24B SEC24C SEC31A SEC61A2 SEPTIN11 SEPTIN3 SEPTIN4 SEPTIN5 SEPTIN6 SEPTIN7 SEPTIN8 SEPTIN9 SERBP1 SERPINE2 SESTD1 SET SEZ6L SEZ6L2 SF3A1 SF3A3 SF3B1 SF3B2 SF3B3 SFN SFPQ SFXN1 SFXN3 SFXN5 SGIP1 SGSM1 SGTA SGTB SH3BGRL SH3BGRL3 SH3GL1 SH3GL2 SH3GLB1 SH3GLB2 SH3KBP1 SHC3 SHISA4 SHMT2 SHOC2 SHTN1 SIDT2 SIK3 SIPA1L1 SIRPA SIRT2 SKIC8 SKP1 SLC12A5 SLC12A6 SLC12A9 SLC16A1 SLC17A7 SLC1A2 SLC1A3 SLC1A4 SLC22A17 SLC25A1 SLC25A11 SLC25A12 SLC25A13 SLC25A18 SLC25A20 SLC25A22 SLC25A23 SLC25A25 SLC25A27 SLC25A29 SLC25A3 SLC25A31 SLC25A4 SLC25A5 SLC27A1 SLC27A4 SLC2A1 SLC2A3 SLC32A1 SLC3A2 SLC4A10 SLC4A7 SLC4A8 SLC6A1 SLC6A11 SLC6A17 SLC7A14 SLC7A5 SLC8A1 SLC8A2 SLC9A7 SLIT1 SLK SMAP1 SMAP2 SMARCB1 SMARCC2 SMCHD1 SMG1 SMNDC1 SMPD1 SMPD3 SMURF1 SMYD5 SNAP25 SNAP29 SNAP47 SNAP91 SNCA SNCB SND1 SNF8 SNPH SNRNP200 SNRNP40 SNRPA SNRPA1 SNRPD1 SNRPD2 SNRPD3 SNRPE SNRPG SNU13 SNX1 SNX12 SNX2 SNX27 SNX3 SNX30 SNX4 SNX6 SOD1 SOD2 SORBS1 SORBS2 SORCS2 SORT1 SPCS1 SPCS2 SPCS3 SPHKAP SPR SPRYD4 SPRYD7 SPTAN1 SPTBN1 SPTBN2 SPTBN4 SQLE SRC SRCIN1 SRGAP2 SRGAP3 SRI SRM SRP54 SRP68 SRP72 SRPK2 SRR SRSF1 SRSF10 SRSF2 SRSF3 SRSF7 SSB SSBP1 SSR1 SSR3 SSR4 SSRP1 ST13 STAM STIP1 STK25 STMN1 STMN2 STMN3 STOM STOML2 STRAP STRIP1 STRN STRN3 STRN4 STT3A STT3B STUB1 STX12 STX16 STX17 STX1A STX1B STX6 STX7 STX8 STXBP1 STXBP5 STXBP6 SUCLA2 SUCLG1 SUGT1 SULT4A1 SURF4 SV2A SV2B SVOP SYN1 SYN2 SYNCRIP SYNGAP1 SYNGR1 SYNGR3 SYNJ1 SYP SYT1 SYT11 SYT5 TAGLN3 TALDO1 TAMM41 TAOK1 TAOK2 TARDBP TARS1 TARS3 TBC1D13 TBC1D24 TBCB TBCC TBCD TCEA1 TCEAL5 TCERG1 TCP1 TCP11L1 TECR TEX10 TFAM TFCP2 TFG TFRC THEM4 THNSL1 THOP1 THUMPD1 THY1 TIAL1 TIMM22 TIMM23 TIMM44 TIMM50 TIMM9 TIPRL TKFC TKT TLN2 TM9SF2 TM9SF3 TM9SF4 TMCO1 TMED10 TMED2 TMED4 TMED7 TMED9 TMEM106B TMEM109 TMEM11 TMEM126A TMEM14C TMEM230 TMEM33 TMEM35A TMEM63B TMEM65 TMOD2 TMPO TMX1 TMX2 TMX3 TMX4 TNPO2 TOLLIP TOM1 TOM1L2 TOMM20 TOMM22 TOMM34 TOMM40 TOMM40L TOMM70 TOP1 TOP2B TOR1AIP1 TPD52 TPD52L2 TPI1 TPM1 TPM3 TPM4 TPP1 TPP2 TPPP TPR TPT1 TRA2B TRAP1 TRAPPC1 TRAPPC11 TRAPPC3 TRAPPC5 TRAPPC8 TRIM2 TRIM28 TRIM3 TRIM32 TRIM46 TRIO TRNT1 TSFM TSG101 TSN TSNAX TSPAN6 TSPAN7 TST TTC1 TTC19 TTC39B TTC7B TTC9 TTL TTLL12 TTYH1 TUBA1A TUBA4A TUBB TUBB2A TUBB2B TUBB3 TUBB4A TUBB4B TUBB6 TUSC3 TWF1 TWF2 TXN TXNDC12 TXNDC17 TXNDC5 TXNDC9 TXNL1 TXNRD1 TXNRD2 U2AF2 UAP1L1 UBA1 UBA3 UBA5 UBA6 UBAP2L UBE2I UBE2K UBE2L3 UBE2M UBE2N UBE2O UBE2R2 UBE2V2 UBE2Z UBE3C UBE4A UBE4B UBFD1 UBQLN1 UBQLN2 UBR4 UBTF UBXN1 UBXN6 UCHL1 UCHL3 UCHL5 UFC1 UGGT1 UGP2 UNC119B UNC13A UPF1 UQCC1 UQCR10 UQCRB UQCRC1 UQCRC2 UQCRFS1 UQCRH UQCRQ UROS USO1 USP10 USP11 USP14 USP15 USP20 USP46 USP5 USP7 USP9X VAC14 VAMP2 VAMP4 VAMP7 VAPA VAPB VARS1 VAT1 VAT1L VBP1 VCL VCP VDAC1 VDAC2 VDAC3 VGF VIM VKORC1L1 VMA21 VPS11 VPS16 VPS18 VPS26A VPS26B VPS26C VPS28 VPS29 VPS33A VPS33B VPS35 VPS36 VPS45 VPS4A VPS50 VPS51 VPS52 VPS53 VSNL1 VTA1 VTI1B WARS1 WASF1 WASF3 WASL WBP2 WDR1 WDR13 WDR18 WDR37 WDR44 WDR47 WDR48 WDR5 WDR54 WDR6 WDR7 WDR77 WDR82 WFS1 WIPI2 WRN XPNPEP1 XPO1 XPO5 XPO7 YARS1 YIF1B YKT6 YWHAB YWHAE YWHAG YWHAH YWHAQ YWHAZ ZBTB20 ZC2HC1A ZNF326 ZYG11B

Column: 41380_2019_436_MOESM6_ESM.xlsx-Tbr1-Unnamed_0
Caption: for Tcf4, 61 for Tbr1, and 67 for Top3b (Supplementary Fig. S6c; Supplementary Table **S5**)  Supplementary Table S5
Genes (61): ACAD9 ACOT7 ACOX1 ADISSP ATP6AP2 ATXN10 C3 CCT7 CDC50A CDIPT COA7 COMT COPG1 DBT DCX DECR1 DPP6 DTNA EIF2B5 FADS2 FAM169A GABRA5 GCLM GLG1 GLUD1 GSR HADHB ILF3 KPNA3 LMBRD1 MBLAC2 NAPB NEDD4 NEFM NIPSNAP3B PDCD10 PDK3 PDXK PELP1 PGLS PITPNM1 PLPPR1 PRKAR1B PTBP1 PTPRE RAB2A RAB3A RAB3C RDH11 RPL9 RSU1 SCAMP1 SFXN3 SLC1A3 SLC2A3 SNAP29 SYT5 TTLL12 VPS11 WDR18 XPO5

Column: 41380_2019_436_MOESM6_ESM.xlsx-Tcf4-Unnamed_0
Caption: for Tcf4, 61 for Tbr1, and 67 for Top3b (Supplementary Fig. S6c; Supplementary Table **S5**)  Supplementary Table S5
Genes (94): ABRACL ACTG2 ACTN4 ADD2 ADRM1 AGFG1 AHCYL1 ANKRD46 AP1S2 AP3S1 APP ARL15 ARPC1A ASAP2 ASPH BMPR2 BRAF CACNA2D1 CANX CASP3 CD200 CHMP3 CLTA CNDP2 CRAT CRNKL1 CRYM CTSB CYRIB DAAM1 DCUN1D1 DGKB DLAT DLG2 DTYMK EDIL3 FAAH FAF1 FAHD1 FAM171A2 FAM177A1 GALNT2 GCAT GNL1 GOT1 GSK3B HNRNPDL HNRNPF HOMER1 HSPA1A KPNA4 MACROD2 MARCKS MFF MFGE8 MRPS30 NEGR1 NGEF OSBPL1A PALM2AKAP2 PFKP PLEKHH3 PLS3 PPP1R9A PPP1R9B PPP2R2A PRKCSH RAB33B RAB4B RAPGEF2 RDH11 RNH1 RO60 RPL15 SFXN3 SHISA6 SMAP2 SNAP25 SNAP29 SNX1 SNX4 SORCS2 SRPK2 STRN SYN2 SYP TARDBP TUBB3 UBE3C USP7 VAT1 VIM VPS33A WDR13

Column: 41380_2019_436_MOESM6_ESM.xlsx-Top3b-Unnamed_0
Caption: for Tcf4, 61 for Tbr1, and 67 for Top3b (Supplementary Fig. S6c; Supplementary Table **S5**)  Supplementary Table S5
Genes (67): ABHD6 ABR ACO1 ACP2 ADH5 AGPS ALB ARCN1 BAG6 CRTAC1 CYB5B CYP51A1 DDB1 DLG2 DNAJC10 DNER DNMT3A DNPEP DPP10 GCLM HDAC2 HNRNPA0 HNRNPH3 HNRNPL HNRNPM IDE IRF2BPL KARS1 LDHA LXN MAGED1 MINPP1 MTMR9 NAXD NOVA2 OCIAD1 OSTF1 OXA1L PAICS PAM PCBP2 PDE1A PFKP PHYHIP PI4K2A PITPNA PNPO PPP1CA PPP3CB PRDX1 PSMD9 RAB5B SFXN3 SLIT1 SMARCC2 SMNDC1 SRGAP2 ST13 STRN STRN3 STX7 STXBP5 TFCP2 TRIM32 TWF1 WDR13 ZNF207

Column: 41380_2019_436_MOESM3_ESM.xlsx-Sheet1-Unnamed_0
Caption: and additional evidence for SCZ involvement for all genes are listed in Supplementary Table **S2**  Supplementary Table S2
Genes (41): ADNP ANK2 ARID1B ATP2A2 BCL11A C4A CACNA1C CACNA1D CACNA1I CACNA2D3 CACNB2 CHD8 CNTNAP2 CSMD1 CTTNBP2 DRD2 DYRK1A FMR1 GABRB3 GRM3 KATNAL2 KCTD13 KMT2C KMT5B KYNU MECP2 MIB1 NRXN1 POGZ PTEN RELN SCN2A SETD1A SHANK3 STXBP1 STXBP5 SYNGAP1 TBR1 TCF4 TOP3B VIPR2
